Paper: PMC10645851
Gene lists read by software from the paper's tables and supplementary files (Rummagene). Names were converted to human gene symbols, whatever the organism studied; row order is not kept.

Column: 41598_2023_47117_MOESM2_ESM.docx-7-Gene
Caption: ethnically matched control subjects; details on the genetic variants are provided in Supplementary Table **S1**  Supplementary Tables
Genes (6): GRIN2B, GRIA1, GRM6, GRM5, GRM7, GRIN2A
